Paper: PMC11869180
Source: Rummagene, which extracts columns of genes from supplementary tables. Genes are given as human symbols even where the study used another organism, and not in the table's order.

Column: TA-013-D4TA08877H.nxml-Table_1-Notation
Genes (6): C2, C3, C4A, C5, C6, C7
